Paper: PMC7409490 (part 3 of 5)
Gene lists read by software from the paper's tables and supplementary files (Rummagene). Names were converted to human gene symbols, whatever the organism studied; row order is not kept.

Column: 13045_2020_933_MOESM2_ESM.xlsx-Table_S11-Unnamed_20
Caption: Fifty two NDMM patients were consented with IRB approval for bone marrow aspirates for CD**1**  Additional file 2. Supplementary Information-2
Genes (875): A1BG, ABCC4, ABCG2, ABLIM2, ACAP1, ACKR2, ACTA2, ADAMTS14, ADAP1, ADARB1, ADAT1, ADCY9, ADD2, ADGRA1, ADNP, AFG3L2, AGFG1, AGO2, AGO3, AGPS, AHNAK, AIPL1, AKAP10, AKAP12, AKT3, ALDH2, ALDH6A1, ALG13, ANAPC11, ANGEL2, ANP32B, ANP32E, APH1B, APOOL, ARAP3, ARGLU1, ARHGAP42, ARHGAP6, ARHGDIA, ARID4B, ARID5A, ARK2C, ARL6IP6, ARMH1, ARPC5L, ARSK, ART5, ARTN, ASB10, ASXL1, ATAD1, ATF7, ATL2, ATP13A2, ATP13A4, ATP5MJ, AXL, BASP1, BAZ2B, BCAP31, BCAR3, BCL6, BEST2, BICD1, BMP7, BMPR1A, BMPR2, BPIFA2, BPNT1, BPTF, BRWD1, BTBD3, BTN1A1, BUB1B, BUD13, C11orf58, C20orf203, C21orf58, C2orf69, CA1, CACNA1F, CACNG6, CACYBP, CADM3, CADPS2, CALML3, CALML4, CALN1, CAPN9, CBFA2T2, CBX3, CBX5, CCAR1, CCDC187, CCDC88A, CCL5, CD36, CD6, CD81, CD82, CD86, CDC42, CDCA7L, CDH19, CDH23, CDK5R2, CDX1, CEBPG, CELF2, CENPV, CERS3, CFAP74, CHD2, CHRM1, CHST15, CHST2, CHSY3, CIB2, CIITA, CKS1B, CLIC3, CLIC6, CLIP3, CLSTN2, CLTA, CLTB, CLTCL1, CLUH, CMA1, CMTM6, CNIH4, CNKSR1, CNN1, CNN3, CNOT10, CNR2, CNTN1, CNTNAP2, COA7, COL11A2, COL9A2, COMTD1, COPS8, CORO1A, COTL1, COX7B, CPA4, CREB1, CREB3L1, CREBRF, CTNS, CTSB, CTSH, CTSO, CUL4B, CUL5, CXCL12, CYB561, CYFIP1, CYP1B1, CYP2A7, CYP2S1, CYRIA, DAPP1, DCAF7, DCBLD1, DDR1, DENND4C, DEPTOR, DERL3, DIDO1, DIP2B, DIS3L2, DKC1, DLG1, DNAAF1, DNAH1, DNAH3, DNAH7, DNAI2, DNAJA4, DNAJC18, DNAJC8, DNLZ, DNM1L, DOCK1, DOCK3, DOCK4, DOK5, DPEP1, DPM3, DPY19L4, DPYD, DRD5, DRP2, DST, DTNA, DYNLRB1, EDNRB, EED, EFCAB7, EFNB3, EGFR, EID1, EIF2S2, EIF3A, EIF3B, EIF3M, ELK4, ENO2, ENTPD2, EPB42, EPC2, EPHA4, EPHA8, EPHB6, EPPK1, ERGIC1, ERI2, ERVW-1, ESRRB, ETNK2, ETV1, EXOC3L2, EZH2, FA2H, FAH, FAM114A1, FAM171A1, FAM178B, FAM53A, FARS2, FASTKD1, FBL, FBN3, FBXL18, FBXO21, FBXO28, FBXW10B, FCHO2, FCN1, FCRL5, FFAR2, FGD5, FGFR2, FGR, FHDC1, FHL1, FLVCR1, FLVCR2, FMN1, FNDC3B, FNTB, FOXN1, FOXN4, FPR1, FRMD4B, FRRS1L, FSCN3, FUBP1, FUS, FUT3, FUT6, FYCO1, GADD45GIP1, GALK1, GALNT13, GATA2, GATAD1, GCK, GDF3, GDF5, GDPD1, GFM1, GGNBP2, GINS1, GJB4, GJC1, GNAO1, GNB1, GNG13, GNG2, GPATCH4, GPBP1L1, GPR12, GPR173, GPR50, GPR55, GREB1, GRID1, GRPEL1, GRPR, GRSF1, GSDME, GSPT1, GSTM5, GTPBP4, GUCY1A1, GUCY1B1, GULP1, GYG2, GYPA, H1-7, H2AC8, HBG2, HBM, HCCS, HCK, HCST, HEATR1, HELLS, HERC5, HIF1A, HIP1, HIVEP3, HLA-DPB1, HLA-DQB2, HNF4A, HNRNPD, HNRNPH1, HNRNPLL, HOXA1, HOXA5, HOXB3, HOXB7, HP1BP3, HPRT1, HRH3, HSPA4, IARS1, ICA1, ID1, IFI30, IFNL2, IFT122, IGDCC3, IGF1, IGF2BP3, IGFBP6, IKBKB, IL2RB, ILF3, IMMP2L, IMP3, INPP5E, IQCK, IQGAP2, IQGAP3, IRAG1, ITGB2, ITPRIPL1, ITPRIPL2, JAK1, JMJD1C, KALRN, KCNB1, KCNE3, KCNG2, KCNJ5, KCNMA1, KCNMB1, KCNMB3, KCNN3, KDM4B, KDM6A, KHDC4, KHDRBS1, KIAA0040, KICS2, KIF11, KIF5C, KIF9, KLF10, KLF12, KLHDC8A, KLHL14, KLHL20, KLHL24, KLK11, KLK2, KLK4, KMT2A, KMT2C, KMT5B, KPNA6, KRABD3, KREMEN1, KRT78, LAG3, LAMA4, LAMP3, LARP1, LARP4B, LBR, LCN10, LCNL1, LCP2, LDB2, LGALS8, LIG3, LILRA2, LIMK2, LIMS1, LIPT1, LMF1, LMX1A, LPAR5, LRFN3, LRRC32, LRRC43, LRRFIP1, LRRK1, LSM14A, LSM4, LSM7, LTN1, LUC7L3, LYN, LZTS3, MACROH2A1, MAGI2, MAP1A, MAP3K19, MAP4K4, MAPK12, MAPK14, MATR3, MB21D2, MCC, MCM4, MCM5, MCM6, MCTS1, MDM4, MECR, MED1, MED17, MED28, MEGF11, MET, METTL16, MGA, MIB1, MIB2, MIX23, MLLT3, MNDA, MOB1A, MOSMO, MRPL20, MRPL34, MRPL54, MRPS35, MTDH, MTR, MTSS1, MTUS1, MUC5AC, MXRA7, MXRA8, MYADM, MYH11, MYLK2, MYO16, NAA38, NADSYN1, NAP1L1, NAV2, NBEA, NCAM2, NCLN, NCOA3, NCOR2, NDE1, NDUFA3, NDUFA7, NDUFAB1, NDUFB3, NDUFB7, NDUFS2, NDUFS7, NDUFV2, NEDD4L, NELFB, NEMP1, NFAM1, NFAT5, NFATC2IP, NIT2, NKAP, NKD1, NLRP2, NLRP7, NOB1, NOP14, NPM1, NPR3, NR3C1, NRCAM, NRROS, NSD1, NTNG1, NTPCR, NTRK3, NUAK1, NUCKS1, NUDCD2, NUDT14, NUDT5, NUFIP2, NUP153, NUP62, NUP85, NUP88, NUSAP1, NUTM1, NVL, NXPE3, ODF2, OIT3, OR7A5, OSBP2, OTUB1, OXSM, P2RX5, P2RX7, PA2G4, PADI1, PAG1, PAICS, PAMR1, PAPPA, PARD3, PARP1, PARVA, PARVG, PCMTD2, PDCD2L, PDK3, PDLIM7, PDS5A, PELI2, PFKP, PHB1, PHLDB1, PIK3C2A, PIK3C2B, PIP4K2A, PIRT, PKIG, PKLR, PKN3, PKP1, PLA2G15, PLA2G4A, PLAUR, PLBD1, PLCB1, PLEKHA2, PLEKHA6, PLEKHG1, PLPP2, PLXNC1, POGK, POLR2F, POLR2I, PPIL3, PPP2CA, PPP2R2B, PPTC7, PRC1, PRCD, PRDM12, PRDM5, PRELID3B, PREX1, PRODH2, PRPF6, PRR13, PRR15, PRRC2C, PRSS21, PRSS8, PSAPL1, PSMB4, PSMD4, PTAFR, PTCD3, PTK6, PTPN22, PTPRO, PUM1, PUS7, PXYLP1, QSER1, RAB14, RAB21, RAB28, RAB30, RAB6B, RABGAP1L, RABL6, RALGPS1, RANBP2, RAPGEF3, RAPH1, RARB, RASEF, RBAK, RBBP5, RBBP6, RBFOX2, RBM25, RBM27, RBM39, RBM5, RBMX, RBMX2, RC3H2, RCAN3, REX1BD, RFK, RFTN1, RFX5, RGS12, RHAG, RHD, RHOH, RHOJ, RNASEH2C, RNF111, RNF213, RNF214, RO60, ROR2, RORA, RPL35, RPL35A, RPS21, RPS7, RPSA, RREB1, RRM2, RRP1B, RSL1D1, RSRC1, RTN4R, RTP4, RTP5, S1PR2, SAMD12, SAMHD1, SART3, SASH1, SAXO1, SCAMP1, SCD, SCN8A, SCN9A, SCTR, SDHAF4, SDHB, SDK2, SECTM1, SEL1L3, SELP, SERPINA1, SERPINB2, SETD6, SEZ6L2, SFN, SFRP2, SFXN3, SGK1, SGPP1, SGPP2, SH3GL3, SH3RF1, SHISA8, SIMC1, SINHCAF, SKAP2, SLC12A9, SLC18A1, SLC22A17, SLC22A7, SLC2A3, SLC2A4RG, SLC37A1, SLC44A2, SLC4A1, SLC4A8, SLC67A1, SLC7A8, SLCO4C1, SLF2, SMAD7, SMARCA2, SMARCA4, SMARCC1, SMC5, SMIM13, SMURF2, SNCA, SNRPD1, SNRPG, SNX1, SNX5, SOCS7, SON, SOWAHC, SOX1, SOX13, SPAG9, SPATS2L, SPECC1, SPINK4, SPRED2, SPTA1, SPTAN1, SREBF1, SRFBP1, SRGAP2, SRRM2, SRSF10, SRSF7, SSRP1, ST13, ST3GAL6, ST8SIA3, STAB1, STAG2, STAMBPL1, STAT3, STAT4, STAT5B, STIL, STING1, STK39, STMN1, STON2, STX6, SUB1, SUFU, SULT1A1, SUMO3, SUSD1, SYN1, SYNCRIP, SYNE4, SYNGR1, TAC3, TACR3, TADA2A, TAFA5, TALDO1, TANC1, TAOK1, TAOK3, TBC1D16, TBL1X, TCERG1, TCF4, TCIRG1, TCL1A, TCP10L, TDO2, TECTA, TEFM, TEK, TET1, TFAP2A, TFAP2C, TGFA, TGFBR3, TGIF1, TGM3, THBS1, THOC2, TIMP2, TJP1, TKT, TLR6, TLR8, TMEM163, TMEM229B, TMEM248, TMOD3, TNFRSF18, TNFRSF1A, TNRC6B, TNS1, TOMM20, TOP1MT, TOP6BL, TOR1AIP1, TRA2A, TRANK1, TRAPPC10, TREML4, TRERF1, TRIM24, TRIM29, TRIM38, TRIM50, TRMT10A, TRNT1, TRPM6, TRPS1, TRPV2, TSEN2, TSPAN5, TSPO, TTBK1, TULP4, TXNDC2, UBAC1, UBE2QL1, UBXN8, UCMA, UNC13B, UQCC3, UQCR11, USP1, USP12, USP14, USP31, USP36, USP42, UTP25, UVRAG, UVSSA, VIPR1, VMA21, VNN2, VTA1, WDFY4, WDR19, WDR4, WIPF1, XAF1, XKR6, YY1, ZBTB37, ZC3H4, ZC3H7A, ZC3HAV1, ZCCHC24, ZFAND6, ZIM2, ZNF253, ZNF26, ZNF281, ZNF292, ZNF367, ZNF37A, ZNF391, ZNF420, ZNF479, ZNF503, ZNF536, ZNF551, ZNF562, ZNF565, ZNF566, ZNF573, ZNF678, ZNF709, ZNF717, ZNF765, ZNF843, ZNF846, ZNHIT1, ZNHIT3, ZNRF1

Column: 13045_2020_933_MOESM2_ESM.xlsx-Table_S12-Unnamed_0
Caption: Fifty two NDMM patients were consented with IRB approval for bone marrow aspirates for CD**1**  Additional file 2. Supplementary Information-2
Genes (1389): A1BG, ABCA1, ABCA7, ABCC4, ABCG1, ABCG2, ABHD12, ABHD17A, ABHD2, ABHD6, ABLIM2, ACACA, ACACB, ACAP1, ACKR2, ACSL3, ACTA2, ADAMTS14, ADAP1, ADARB1, ADD1, ADD2, ADGRA1, ADGRA2, ADGRE3, ADGRG5, AFG3L2, AGFG1, AGO2, AGTPBP1, AHCTF1, AHNAK, AIMP1, AK9, AKAP1, AKAP12, AKAP9, ALG13, AMMECR1, ANAPC5, ANGPTL6, ANKFY1, ANKH, ANKRD11, ANKRD23, ANKRD36B, ANKRD50, ANKS1A, ANP32A, ANTKMT, AP4E1, APBB1IP, APC, APH1B, APOL3, AQR, ARAP3, ARB2A, ARHGAP26, ARHGAP28, ARHGAP35, ARHGAP4, ARHGAP42, ARHGAP6, ARHGEF2, ARHGEF3, ARID1B, ARID4B, ARID5A, ARIH1, ARK2C, ARL6IP6, ARMH1, ARPC5L, ARPP19, ARRB1, ARSD, ARTN, ASB10, ASH1L, ASXL1, ATAD2B, ATF7, ATG16L2, ATL2, ATP11C, ATP13A2, ATP13A4, ATP5F1D, ATP6V0C, ATP6V0D1, ATP6V1D, ATP8B1, ATRX, ATXN2, AXL, B3GNT2, BACH2, BAG3, BAMBI, BANP, BASP1, BBS7, BCAN, BCAP31, BCL2, BCL6, BCL7A, BCOR, BDP1, BEST2, BICD1, BICD2, BIN1, BMP6, BMP7, BMPR1A, BMPR2, BPIFA2, BPTF, BRD3, BRD4, BRD8, BRSK1, BTBD3, BTN1A1, BUD13, C11orf58, C12orf57, C1QTNF3, C20orf203, C2orf68, C2orf69, C5AR1, C8orf82, CA1, CACNA1F, CACNB1, CACNB3, CACNG6, CACYBP, CADM3, CADPS2, CALB2, CALML3, CALN1, CALR, CAMK1G, CAPN3, CAPN9, CAPRIN1, CARM1, CASP6, CAST, CAV2, CBFA2T2, CBL, CBR4, CBX1, CBX3, CBX5, CCAR1, CCDC14, CCDC149, CCDC152, CCDC6, CCDC93, CCL25, CCL5, CCND2, CCNY, CCSER2, CCT3, CCT6A, CD2, CD300A, CD33, CD36, CD53, CD6, CD81, CD93, CDC14B, CDC42, CDCA7L, CDH19, CDH23, CDH4, CDK14, CDK5R2, CDKN1A, CDKN1C, CDX1, CDYL2, CEACAM21, CEACAM3, CEBPG, CELF2, CENPL, CENPV, CEP164, CEP290, CEP350, CEP55, CEP68, CEP83, CERS3, CERT1, CFAP410, CFAP46, CFAP74, CFLAR, CGGBP1, CHD2, CHD7, CHD9, CHRM1, CHST11, CLASP2, CLCN5, CLIC6, CLINT1, CLIP1, CLIP3, CLMN, CLSTN2, CLTB, CLUH, CMA1, CMBL, CMTM6, CMTR1, CNDP2, CNNM4, CNOT10, CNPY3, CNR2, CNST, CNTN1, CNTN5, CNTNAP2, COA8, COL11A2, COL4A4, COMTD1, COPS6, CORO7, CPA4, CPEB3, CPEB4, CREB1, CREB3L1, CREBRF, CRYBG3, CSAD, CSNK1D, CSNK1G1, CTPS1, CTSB, CTSH, CTTNBP2, CUL4B, CUL5, CUX1, CXCL12, CXXC5, CYFIP1, CYFIP2, CYP1B1, CYP2S1, CYTH1, DAPK1, DCBLD1, DCN, DDI2, DDR1, DDX31, DDX56, DEFB124, DENND4C, DENND6B, DEPTOR, DERL3, DGKK, DGKZ, DHX30, DIDO1, DIPK2B, DIRAS1, DIRAS2, DIS3L2, DKC1, DLGAP1, DMXL1, DNAH1, DNAH3, DNAH7, DNAI2, DNAJB13, DNAJB5, DNAJC16, DNAJC18, DNAJC5B, DNLZ, DNPH1, DOCK1, DOCK11, DOCK3, DOP1B, DPEP1, DPF3, DPH6, DPM3, DPY19L1, DPYD, DPYSL2, DRC8, DRC9, DRD5, DSE, DST, DTNA, DUSP22, DUSP4, DUSP7, DYNC2I1, DYRK3, EBF1, EBNA1BP2, ECE1, ECT2, EDA2R, EED, EEF1D, EFNA1, EGFR, EHBP1, EHBP1L1, EHD3, EID1, EIF3A, EIF3G, ELF2, ELP2, ELP4, EML4, ENO2, ENPP2, ENPP7, ENTPD1, ENTPD2, EP300, EP400, EPB41L2, EPB42, EPG5, EPHA8, EPHB6, EPM2A, ERC2, ERGIC1, ERVW-1, ESCO1, ESRRB, ESRRG, ETNK1, ETNK2, ETS1, EVI5, EXOC3L2, EXOSC2, F7, FAM107B, FAM114A1, FAM120A, FAM133A, FAM149A, FAM161A, FAM171A1, FAM174B, FAM178B, FAM20B, FAM53A, FARP2, FARS2, FAS, FBL, FBXL15, FBXL18, FBXW10B, FBXW7, FCHO2, FCN1, FCRL5, FFAR2, FGD3, FGD4, FGD5, FHDC1, FHIP2A, FKBP5, FLVCR1, FLVCR2, FMN1, FNDC3B, FOSL2, FOXN1, FOXN3, FOXN4, FOXO3, FOXO6, FOXP2, FPR1, FRMD4B, FRYL, FSCN3, FUT3, FUT7, FUT8, FXR1, FYCO1, G6PC1, GAB4, GABARAPL1, GADD45GIP1, GALK1, GALNT10, GALNT2, GAPDHS, GAPVD1, GAREM1, GARRE1, GAS6, GATA2, GATAD1, GBGT1, GCC1, GCK, GCNT1, GDF3, GDF5, GDPD1, GFI1B, GFM1, GGA1, GGCT, GGCX, GGNBP2, GIGYF1, GIGYF2, GJB4, GJC1, GLG1, GLI3, GLMP, GLP1R, GLRX, GNAO1, GNAS, GNB1, GNG2, GOLGA1, GOLGA4, GON4L, GOSR2, GPATCH1, GPATCH4, GPBP1L1, GPC4, GPM6B, GPR12, GPR173, GPR50, GPR55, GPRC5A, GREB1, GRID1, GRN, GRSF1, GSAP, GSDME, GSTO1, GSX1, GTF2H5, GUCY1B1, GULP1, GUSB, GYPC, HACD1, HBM, HCCS, HCK, HDAC4, HDAC9, HELLS, HELQ, HERC2, HIC2, HIF1A, HIP1, HIPK2, HIVEP3, HLA-DMA, HLA-DOA, HLA-DPB1, HLA-DQB2, HM13, HMGXB4, HNF4A, HOMER3, HORMAD2, HOXA1, HOXA5, HOXB3, HOXB7, HOXC4, HP1BP3, HRH3, HRK, HS3ST2, HSDL2, HSPB6, HTR4, HTRA1, HVCN1, HYCC2, IFI16, IFI30, IFNLR1, IFT122, IGF1, IGF2BP3, IGFBP6, IL1RN, IL2RA, IL6R, ILF3, IMMP2L, ING5, INO80D, INPP4A, INPP5E, INSR, INTS15, IQCK, IQGAP2, IQGAP3, IQSEC2, IQSEC3, IRAG1, IRAK1, IRAK2, IRF2BPL, IRF4, ISLR2, ITCH, ITGA6, ITGA8, ITGAM, ITGB2, ITGB3, ITGB7, ITGB8, ITPK1, ITPKB, ITPR2, ITPRIPL1, ITPRIPL2, ITSN1, ITSN2, IVD, JAG1, JAK1, JMJD1C, JRKL, KALRN, KAT2A, KCND2, KCNE3, KCNG2, KCNJ5, KCNMA1, KCNMB1, KCNN3, KCNN4, KCNQ1, KDM2A, KDM4B, KHDC4, KHDRBS1, KHSRP, KIAA0513, KIAA1217, KIAA1958, KIF11, KIF5C, KIF9, KIT, KLF10, KLF6, KLF8, KLHL14, KLHL20, KLHL24, KLHL6, KLK11, KLK2, KLK4, KMT2C, KMT2D, KMT5B, KRABD3, KRT78, KSR1, LAG3, LAMA4, LAMA5, LAMP3, LAPTM4B, LARP1, LARP4B, LCNL1, LCOR, LCP1, LCP2, LDB2, LDLR, LDLRAP1, LGALS8, LIG3, LILRA2, LILRB1, LIMS1, LIPT1, LITAF, LMLN, LMTK2, LMX1A, LPAR5, LPCAT2, LRBA, LRCH3, LRCH4, LRFN3, LRG1, LRP6, LRPPRC, LRRC25, LRRC32, LRRC43, LRRFIP1, LRTM1, LSG1, LSM14A, LSM14B, LSM4, LSM7, LSS, LUC7L3, LYN, LYRM4, LZTS3, MAFB, MAGEC1, MAGI2, MAGIX, MAN1C1, MANBA, MAP1A, MAP2K7, MAP3K19, MAP4, MAP4K4, MAP6, MAPK12, MAPK13, MARVELD2, MAT1A, MB21D2, MCAM, MCC, MCM3, MCM4, MCM6, MCTP1, MCTP2, MDM4, MDN1, MECR, MED1, MED13L, MED16, MEGF11, METTL15, MFSD12, MGA, MGAT5, MIB2, MICOS13, MKLN1, MKNK2, MLXIP, MNDA, MORC2, MORN3, MPP1, MPP3, MPV17L, MR1, MRAP, MRO, MRPL1, MRPL11, MRPL20, MRPL34, MRPS21, MRPS25, MRPS5, MSANTD2, MSI2, MTA1, MTF2, MTHFD2L, MTMR9, MTOR, MTR, MTSS1, MTUS1, MUC12, MUC5AC, MUC5B, MXRA8, MYH10, MYH14, MYO5C, MYO9A, MYOZ3, N4BP2, NAA38, NABP1, NADK, NADSYN1, NAP1L1, NASP, NAT10, NAV2, NBEA, NCAM2, NCEH1, NCK2, NCLN, NCR1, NDNF, NDRG1, NDUFA12, NDUFA13, NDUFA3, NDUFB1, NDUFB2, NDUFB7, NDUFS7, NEB, NEDD9, NELFB, NEO1, NEU3, NFAM1, NFAT5, NFATC1, NFATC2, NFATC2IP, NFIA, NFIL3, NFIX, NFU1, NGLY1, NGRN, NIT2, NKD1, NKIRAS1, NKX3-1, NKX6-3, NLGN4X, NLK, NLRC5, NLRP2, NLRP4, NLRP7, NME4, NMT1, NOB1, NOL9, NOM1, NOP14, NOSIP, NPEPPS, NPNT, NPR3, NR3C1, NRCAM, NRXN1, NSD1, NSL1, NTPCR, NTRK2, NTRK3, NUAK1, NUCKS1, NUDT5, NUMBL, NUP153, NUP62, NUP85, NUP88, NXPE1, NXPH2, OASL, ODF2, OGA, OGT, OLA1, OR1Q1, OR7A5, OSBP2, OSBPL11, OSBPL1A, OSGEPL1, OTUB1, OTUD4, OXSM, P2RX5, PAG1, PAK2, PAPOLA, PAPPA, PAPPA2, PAPSS2, PARD3, PARD3B, PARP10, PARP15, PARP8, PARVG, PATZ1, PBOV1, PCDH9, PCGF5, PCSK5, PDCD2L, PDCD6, PDE8A, PDLIM7, PDPK1, PEX19, PFDN2, PFKP, PHB1, PHF2, PHF20, PHF21A, PHLDB1, PHLDB2, PHLPP1, PIEZO1, PIGX, PIK3C2B, PIK3C3, PIM3, PIN4, PIRT, PKD2, PKIG, PKP1, PKP2, PLA2G15, PLA2G4A, PLAAT3, PLAC8, PLAUR, PLBD1, PLCL1, PLCL2, PLCXD2, PLEKHA6, PLEKHG1, PLK5, PLPP2, PMEPA1, PML, PNKD, PNP, POLH, POLR2A, POLR2I, POLRMT, POM121C, POMGNT1, POU2F2, PPAT, PPFIA1, PPP1R14B, PPP1R16B, PPP2CA, PPP2R2A, PPP6R3, PRCD, PRDM12, PRDM5, PRELID3B, PREX1, PRICKLE2, PRKAG2, PRKAR2A, PRKCE, PRKD2, PRLR, PRODH2, PRPF38B, PRPF6, PRPH2, PRSS21, PRSS8, PRXL2A, PSAPL1, PSG5, PSIP1, PSMB4, PTCD3, PTEN, PTER, PTGIR, PTGR3, PTGS1, PTK2B, PTP4A3, PTPN22, PTPN4, PTPRC, PTPRD, PTPRG, PTPRS, PUM1, PURB, PUS7, PVR, QSER1, QTRT1, RAB11FIP1, RAB1A, RAB28, RAB8B, RALGPS1, RANBP2, RAP1A, RAP1GAP2, RARB, RASA3, RASEF, RASSF3, RASSF4, RASSF5, RASSF8, RAVER2, RBAK, RBBP5, RBBP6, RBFOX2, RBM15, RBM25, RBM39, RBM6, RBMS1, RBMX, RCAN3, RCN3, RCOR1, RCOR3, REPS2, REX1BD, RFTN1, RFX5, RGR, RGS10, RGS16, RHAG, RHBDF2, RHOF, RHOH, RHOJ, RIOK1, RNASEH2C, RND3, RNF111, RNF180, RNF208, RNFT2, ROBO4, ROR2, RORA, RORB, RPL22, RPL24, RPL27, RPL35A, RPL37A, RPL38, RPP40, RPRM, RPS21, RPS24, RPS6KA2, RPS6KB1, RPS7, RRAGD, RRBP1, RRM1, RRP15, RSL1D1, RSRC1, RSRP1, RTN4, RTN4R, RTP5, RUFY3, RYK, S1PR2, S1PR3, SAC3D1, SACK1A, SACK1H, SAMD15, SART3, SASH1, SATB1, SAXO1, SCAI, SCD, SCD5, SCFD2, SCGB2B2, SCN8A, SCN9A, SDK2, SEC14L1, SEC22C, SEC24A, SEH1L, SEL1L3, SELP, SEMA3E, SEMA4D, SERINC5, SERPINA1, SERPINB2, SETBP1, SETD6, SETMAR, SETX, SEZ6L2, SF3A2, SFI1, SGCA, SGPP2, SH3D19, SH3RF1, SH3TC1, SHISA8, SIVA1, SKAP1, SKAP2, SKI, SLA, SLC12A9, SLC16A7, SLC18A1, SLC1A7, SLC22A17, SLC22A3, SLC22A7, SLC29A1, SLC2A13, SLC2A3, SLC2A4RG, SLC35F2, SLC37A1, SLC4A1, SLC4A7, SLC52A3, SLC67A1, SLC6A13, SLC6A9, SLC7A8, SLC8A1, SLC9A6, SLC9D1, SLCO2B1, SLCO3A1, SLCO4A1, SLF2, SLN, SLTM, SMAD3, SMAD7, SMARCA1, SMARCA2, SMARCA4, SMARCC1, SMC5, SMCP, SMG1, SMIM13, SMPDL3B, SMURF1, SNCA, SNN, SNRNP48, SNRPD1, SNRPD2, SNRPF, SNRPG, SNRPN, SNX1, SNX18, SNX9, SOCS7, SOHLH2, SON, SORBS3, SOWAHC, SOX1, SOX13, SP100, SPECC1, SPEF2, SPEN, SPG7, SPINK4, SPOCK2, SPPL2A, SPRING1, SPSB1, SPTA1, SPTAN1, SRFBP1, SRRM2, SSR2, SSTR1, ST3GAL1, ST3GAL6, ST8SIA3, STAB1, STAG2, STAMBPL1, STAT4, STAT5A, STAT5B, STAT6, STK3, STK38, STK38L, STMP1, STX3, SUB1, SUPT7L, SUSD1, SV2C, SWAP70, SYN1, SYNDIG1, SYNGR1, SYNM, SYT2, TADA2A, TAF1, TAF15, TAF9B, TAFA5, TANC1, TAOK1, TBC1D10A, TBC1D16, TBC1D8, TBX21, TBX5, TCERG1, TCF3, TCIRG1, TCL1A, TECPR1, TECTA, TEK, TENT4B, TET1, TET3, TFAP2A, TFAP2C, TFDP1, TGFBR3, TGM3, THADA, THAP6, THBD, THBS1, THOC2, THSD7B, THY1, TIMP2, TINCR, TIPE1, TJP1, TKT, TLR6, TLR8, TMC6, TMCC3, TMED8, TMEM106A, TMEM14B, TMEM154, TMEM163, TMEM178A, TMEM184B, TMEM192, TMEM235, TMEM238L, TMEM255A, TMEM260, TMEM88, TMPO, TMPRSS15, TNFRSF10B, TNFRSF13B, TNFRSF18, TNFRSF1A, TNPO3, TNRC6B, TNRC6C, TNS1, TNS3, TOP1MT, TOP3B, TOR1AIP1, TPCN1, TPM4, TRA2A, TRANK1, TRAPPC5, TRIM13, TRIM24, TRIM29, TRIM33, TRIM38, TRIM50, TRIM56, TRIM61, TRMT11, TRPM6, TRPS1, TRPV2, TRPV3, TRRAP, TSHZ1, TSPAN18, TSPAN2, TSPAN33, TSSC4, TTBK1, TTBK2, TTC3, TTC39A, TUBGCP6, TULP4, TXNL1, TYROBP, UBAC1, UBQLN4, UBXN2A, UCKL1, UCMA, UHRF1, UNC93B1, UNK, UPK1B, UQCC3, URI1, USH1C, USP14, USP20, USP26, USP31, USP42, USP6, USP7, UTP14A, UTP15, UTP23, UVSSA, VAC14, VARS1, VCAN, VCPIP1, VDR, VGLL2, WAPL, WASL, WBP1L, WDFY4, WDPCP, WDR12, WDR18, WDR41, WDR70, WDR86, WDR93, WEE1, WFIKKN2, WNT5A, WWC3, WWP1, XXYLT1, XYLT1, YBEY, YES1, YY1, ZBED3, ZBED6, ZBTB1, ZBTB37, ZBTB38, ZBTB44, ZBTB7A, ZC3H4, ZC3H8, ZCCHC14, ZCCHC2, ZCCHC24, ZCCHC8, ZDHHC14, ZER1, ZFAND6, ZFC3H1, ZFHX3, ZFP90, ZIM2, ZKSCAN2, ZMIZ1, ZMYM6, ZMYND11, ZMYND8, ZNF169, ZNF232, ZNF236, ZNF26, ZNF273, ZNF280B, ZNF3, ZNF367, ZNF397, ZNF419, ZNF420, ZNF432, ZNF44, ZNF45, ZNF451, ZNF479, ZNF493, ZNF503, ZNF529, ZNF536, ZNF559, ZNF565, ZNF569, ZNF573, ZNF605, ZNF627, ZNF678, ZNF700, ZNF709, ZNF717, ZNF765, ZNF766, ZNF789, ZNF800, ZNF804A, ZNF81, ZNF827, ZNF843, ZNRF1, ZSCAN30

Column: 13045_2020_933_MOESM2_ESM.xlsx-Table_S12-Unnamed_13
Caption: Fifty two NDMM patients were consented with IRB approval for bone marrow aspirates for CD**1**  Additional file 2. Supplementary Information-2
Genes (1436): A1BG, AAAS, ABCA1, ABCA7, ABCC4, ABCG1, ABCG2, ABHD12, ABHD2, ABHD6, ABLIM2, ACACA, ACACB, ACAP1, ACKR2, ACSL3, ACTA2, ADAM9, ADAMTS14, ADAP1, ADARB1, ADD1, ADD2, ADGRA1, ADGRA2, ADGRE3, ADGRG5, ADNP, AFG3L2, AGFG1, AGO2, AGO3, AGTPBP1, AHCTF1, AHNAK, AIMP1, AK9, AKAP1, AKAP12, AKAP7, AKAP9, ALG13, AMMECR1, ANAPC5, ANGPTL6, ANKFY1, ANKH, ANKRD11, ANKRD23, ANKRD36B, ANKRD50, ANKS1A, ANP32A, ANTKMT, AP4E1, APBB1IP, APC, APH1B, APOL3, AQR, ARAP3, ARB2A, ARHGAP26, ARHGAP28, ARHGAP35, ARHGAP4, ARHGAP42, ARHGAP6, ARHGEF2, ARHGEF3, ARID1B, ARID2, ARID4B, ARID5A, ARIH1, ARK2C, ARMH1, ARPC5L, ARPP19, ARRB1, ARSD, ARTN, ASB10, ASB7, ASH1L, ASXL1, ATAD2B, ATF7, ATG16L2, ATL2, ATL3, ATP11C, ATP13A2, ATP13A4, ATP6V0C, ATP6V0D1, ATP6V1D, ATP8B1, ATRX, ATXN2, AXL, B3GNT2, BACH2, BAG3, BAMBI, BANP, BASP1, BAZ2B, BBS7, BCAN, BCAP31, BCL2, BCL6, BCL7A, BCOR, BDP1, BEST2, BICD1, BICD2, BIN1, BMP6, BMP7, BMPR1A, BMPR2, BNIP3, BOLA1, BPIFA2, BPTF, BRD3, BRD4, BRD8, BRSK1, BRWD1, BTBD3, BTN1A1, C11orf58, C1QTNF3, C20orf203, C2orf68, C5AR1, CA1, CACNA1F, CACNB1, CACNB3, CACNG6, CACYBP, CADM3, CADPS2, CALB2, CALML3, CALN1, CALR, CAMK1G, CAPN3, CAPN9, CAPRIN1, CARM1, CASP6, CAST, CAV2, CBFA2T2, CBL, CBR4, CBX1, CBX5, CCAR1, CCDC14, CCDC149, CCDC152, CCDC6, CCDC93, CCL25, CCL5, CCND2, CCNT2, CCNY, CCSER2, CCT3, CCT6A, CD2, CD28, CD300A, CD33, CD36, CD53, CD55, CD6, CD81, CD93, CDAN1, CDC14B, CDC42, CDCA7L, CDH19, CDH23, CDH4, CDK14, CDK2, CDK5R2, CDK5RAP2, CDKN1A, CDKN1C, CDX1, CDYL2, CEACAM21, CEACAM3, CEBPG, CELF2, CENPV, CEP164, CEP290, CEP350, CEP55, CEP68, CEP83, CERS3, CERT1, CFAP298, CFAP410, CFAP46, CFAP74, CFLAR, CGGBP1, CHD2, CHD7, CHD9, CHRM1, CHST11, CLASP2, CLCN5, CLIC6, CLINT1, CLIP1, CLIP3, CLMN, CLSTN2, CLTB, CLUH, CMA1, CMBL, CMTM6, CMTR1, CNDP2, CNNM4, CNOT10, CNPY3, CNR2, CNST, CNTN1, CNTN5, CNTNAP2, COA8, COL11A2, COL4A4, COMTD1, CORO7, CPA4, CPEB3, CPEB4, CPSF3, CRBN, CREB1, CREB3L1, CREBRF, CRYBG3, CSAD, CSNK1D, CSNK1G1, CSPP1, CTNNA1, CTPS1, CTSB, CTSH, CTTNBP2, CUL4B, CUL5, CUX1, CWF19L2, CXCL12, CXXC5, CYFIP1, CYFIP2, CYP1B1, CYP2S1, CYTH1, DAAM1, DAPK1, DCBLD1, DCN, DDI2, DDR1, DDX17, DDX31, DDX56, DEFB124, DENND4C, DENND6B, DEPTOR, DERL3, DGKK, DGKZ, DHX30, DIDO1, DIP2A, DIPK2B, DIRAS1, DIRAS2, DIS3L2, DKC1, DLGAP1, DMXL1, DNAH1, DNAH3, DNAH7, DNAI2, DNAJA4, DNAJB13, DNAJB5, DNAJC16, DNAJC18, DNAJC5B, DNLZ, DNMT1, DNPH1, DOCK1, DOCK11, DOCK3, DOP1B, DPEP1, DPF3, DPH6, DPM3, DPY19L1, DPYD, DPYSL2, DRC8, DRC9, DRD5, DSE, DST, DTNA, DUSP22, DUSP4, DUSP7, DYNC1H1, DYNC2I1, DYRK3, EBF1, EBNA1BP2, ECE1, ECT2, EDA2R, EED, EEF1D, EFNA1, EGFR, EHBP1, EHBP1L1, EHD3, EID1, EIF3B, EIF3G, ELF2, ELP2, ELP4, EML4, ENO2, ENOSF1, ENPP2, ENPP7, ENTPD1, ENTPD2, EP300, EP400, EPB41L2, EPB42, EPG5, EPHA8, EPHB6, EPM2A, ERC2, ERCC3, ERGIC1, ESCO1, ESR1, ESRRB, ESRRG, ETNK1, ETNK2, ETS1, EVI5, EXOC3L2, EXOSC2, F7, FAM107B, FAM114A1, FAM120A, FAM133A, FAM149A, FAM161A, FAM171A1, FAM174B, FAM178B, FAM20B, FAM53A, FARP2, FARS2, FAS, FBL, FBXL18, FBXO11, FBXW10B, FBXW7, FCHO2, FCN1, FCRL5, FFAR2, FGD3, FGD4, FGD5, FHDC1, FHIP2A, FKBP5, FLVCR1, FLVCR2, FMN1, FNDC3B, FOSL2, FOXN1, FOXN3, FOXN4, FOXO1, FOXO3, FOXO6, FOXP2, FPR1, FRMD4B, FRYL, FSCN3, FUT3, FUT8, FXR1, FYCO1, G2E3, G6PC1, GAB4, GABARAPL1, GALK1, GALNT10, GALNT2, GAPDHS, GAPVD1, GARRE1, GATA2, GATAD1, GBGT1, GCC1, GCK, GCNT1, GDF3, GDF5, GDPD1, GFI1B, GFM1, GGA1, GGCX, GGNBP2, GIGYF1, GIGYF2, GJB4, GJC1, GLG1, GLI3, GLMP, GLP1R, GLRX, GNAO1, GNAS, GNB1, GNG2, GNL2, GOLGA1, GOLGA4, GON4L, GOSR2, GPATCH1, GPATCH4, GPBP1L1, GPC4, GPM6B, GPR12, GPR173, GPR50, GPR55, GPRC5A, GREB1, GRID1, GRIP1, GRN, GRSF1, GSAP, GSDME, GSTO1, GSX1, GTF2H3, GTF2H5, GUCY1B1, GULP1, GUSB, GYPC, HACD1, HBM, HBS1L, HCCS, HCK, HCRTR1, HDAC4, HDAC9, HELLS, HERC2, HIC2, HIF1A, HIP1, HIPK2, HIPK3, HIVEP3, HLA-DMA, HLA-DOA, HLA-DPB1, HLA-DQB2, HM13, HMGXB4, HNF4A, HNRNPA3, HNRNPD, HOMER3, HORMAD2, HOXA1, HOXA5, HOXB3, HOXB7, HOXC4, HP1BP3, HRH3, HRK, HS3ST2, HSDL2, HSPB6, HTR4, HTRA1, HVCN1, HYCC2, IFI16, IFNLR1, IFT122, IGF1, IGF2BP3, IGFBP6, IGLL5, IL1RN, IL2RA, IL6R, IL6ST, ILF3, IMMP2L, ING3, ING5, INO80D, INPP4A, INPP5E, INSR, INTS15, IQCK, IQGAP2, IQGAP3, IQSEC2, IQSEC3, IRAG1, IRAK1, IRAK2, IRF4, ISLR2, ITCH, ITGA6, ITGA8, ITGAM, ITGB2, ITGB3, ITGB7, ITGB8, ITPK1, ITPKB, ITPR2, ITPRIP, ITPRIPL1, ITPRIPL2, ITSN1, ITSN2, IVD, JAG1, JAK1, JMJD1C, KALRN, KAT2A, KATNBL1, KCND2, KCNE3, KCNG2, KCNJ5, KCNMA1, KCNMB1, KCNN3, KCNN4, KCNQ1, KDM2A, KDM4B, KHDC4, KHDRBS1, KIAA0513, KIAA1217, KIAA1958, KIF11, KIF5C, KIF9, KIT, KLF3, KLF6, KLF8, KLHL14, KLHL20, KLHL24, KLHL6, KLK11, KLK2, KLK4, KMT2C, KMT2D, KRABD3, KRT78, KSR1, LAG3, LAMA4, LAMA5, LAMP3, LAPTM4B, LARP1, LARP4B, LCNL1, LCP1, LCP2, LDB2, LDLR, LDLRAP1, LGALS8, LIG3, LILRA2, LILRB1, LIMS1, LITAF, LMLN, LMTK2, LMX1A, LONP2, LPAR5, LPCAT2, LRBA, LRCH3, LRCH4, LRFN3, LRG1, LRP6, LRPPRC, LRRC25, LRRC32, LRRC43, LRRFIP1, LRTM1, LSG1, LSM14A, LSM14B, LSM4, LSM7, LSS, LUC7L3, LYN, LYRM4, LZTS3, MAFB, MAGEC1, MAGI2, MAGIX, MAN1C1, MAN2C1, MANBA, MAP1A, MAP2K7, MAP3K19, MAP4, MAP4K4, MAP6, MAPK12, MAPK13, MARVELD2, MAT1A, MB21D2, MCAM, MCC, MCM3, MCM4, MCM6, MCTP1, MCTP2, MDM2, MDM4, MDN1, MECR, MED1, MED13L, MED16, MEGF11, METTL15, MGA, MGAT5, MIB1, MIB2, MKLN1, MKNK2, MLLT3, MLXIP, MNDA, MORC2, MORN3, MPP1, MPP3, MPV17L, MR1, MRAP, MRO, MRPL1, MRPL11, MRPL20, MRPL34, MRPS21, MRPS25, MRPS5, MSANTD2, MSI2, MTA1, MTF2, MTHFD2L, MTMR9, MTOR, MTR, MTSS1, MTUS1, MUC12, MUC5AC, MUC5B, MXD4, MXRA8, MYH10, MYH14, MYO5C, MYO9A, MYOZ3, N4BP2, NABP1, NADK, NADSYN1, NAP1L1, NASP, NAT10, NAV2, NBEA, NCAM2, NCEH1, NCK2, NCLN, NCOR2, NCR1, NDNF, NDRG1, NDUFA12, NDUFA13, NDUFA3, NDUFB1, NDUFB2, NDUFB7, NDUFS7, NDUFV1, NEB, NEDD9, NELFB, NEO1, NEU3, NFAM1, NFAT5, NFATC1, NFATC2, NFATC2IP, NFIA, NFIL3, NFIX, NFU1, NGLY1, NIT2, NKD1, NKIRAS1, NKX3-1, NKX6-3, NLGN4X, NLK, NLRC5, NLRP2, NLRP4, NLRP7, NME4, NMT1, NNT, NOB1, NOL9, NOM1, NOP14, NOSIP, NPEPPS, NPNT, NPR3, NR3C1, NRCAM, NRXN1, NSD1, NSL1, NTPCR, NTRK2, NTRK3, NUAK1, NUCKS1, NUDT5, NUFIP2, NUMBL, NUP153, NUP62, NUP85, NXPE1, NXPH2, OASL, OCLN, ODF2, OGA, OGT, OLA1, OR1Q1, OR7A5, OSBP2, OSBPL11, OSBPL1A, OSGEPL1, OTUB1, OTUD4, OXSM, P2RX5, P2RX7, PACSIN2, PAG1, PAK2, PAPOLA, PAPPA, PAPPA2, PAPSS2, PARD3, PARD3B, PARP10, PARP12, PARP15, PARP8, PARVG, PATZ1, PBOV1, PBXIP1, PCDH9, PCGF5, PCSK5, PDCD2L, PDCD6, PDE8A, PDLIM7, PDPK1, PDS5A, PEAK1, PER2, PEX19, PFDN2, PFKP, PHB1, PHF2, PHF20, PHF21A, PHF3, PHLDB1, PHLDB2, PHLPP1, PICALM, PIEZO1, PIGX, PIK3C2B, PIK3C3, PIM3, PIN4, PIP4K2A, PIRT, PKD2, PKIG, PKP1, PKP2, PLA2G15, PLA2G4A, PLAAT3, PLAC8, PLAUR, PLBD1, PLCL1, PLCL2, PLCXD2, PLEKHA6, PLEKHG1, PLK5, PMEPA1, PML, PMPCB, PNKD, PNP, POLH, POLR2A, POLR2I, POLRMT, POM121C, POMGNT1, POU2F2, PPAT, PPFIA1, PPM1D, PPP1R14B, PPP1R16B, PPP2CA, PPP2R2A, PPP2R5C, PPP6R3, PRC1, PRCD, PRDM12, PRDM5, PREX1, PRICKLE2, PRKACA, PRKAG2, PRKCB, PRKCE, PRKD2, PRLR, PRODH2, PRPF31, PRPF6, PRPH2, PRSS21, PRSS8, PRXL2A, PSAPL1, PSG5, PSIP1, PSMB4, PSMB7, PSMD4, PSME4, PSTK, PTCD3, PTEN, PTER, PTGIR, PTGR3, PTGS1, PTK2B, PTP4A3, PTPN22, PTPN4, PTPRC, PTPRD, PTPRG, PTPRS, PUM1, PURB, PUS7, PVR, QSER1, QTRT1, RAB11FIP1, RAB1A, RAB28, RAB7A, RAB8B, RABGAP1L, RALGPS1, RANBP2, RAP1A, RAP1GAP2, RARB, RASA3, RASEF, RASSF3, RASSF4, RASSF5, RASSF8, RAVER2, RBAK, RBFOX2, RBM12B, RBM15, RBM25, RBM39, RBMS1, RBMX, RCAN3, RCN3, RCOR1, RCOR3, REPS2, REX1BD, RFTN1, RFX5, RGR, RGS10, RGS16, RHAG, RHBDF2, RHOBTB3, RHOF, RHOH, RHOJ, RIOK1, RLBP1, RNASEH2C, RND3, RNF111, RNF180, RNF208, RNFT2, ROBO4, ROR2, RORA, RORB, RPL22, RPL24, RPL35A, RPL37A, RPL38, RPP40, RPRM, RPS24, RPS6KA2, RPS6KB1, RPS7, RPS9, RRAGD, RRBP1, RRM1, RRP15, RSL1D1, RSRC1, RSRP1, RTF1, RTN4, RTN4R, RUFY3, RYK, S1PR2, S1PR3, SAC3D1, SACK1A, SACK1H, SAFB, SART3, SASH1, SATB1, SAXO1, SCAI, SCD, SCD5, SCFD2, SCGB2B2, SCN8A, SCN9A, SDK2, SEC14L1, SEC22C, SEC24A, SEL1L3, SELP, SEMA3E, SEMA4D, SERINC5, SERPINA1, SERPINB2, SETBP1, SETD6, SETMAR, SETX, SEZ6L2, SF1, SF3A2, SFI1, SGCA, SGPP2, SH3D19, SH3RF1, SH3TC1, SIVA1, SKAP1, SKAP2, SKI, SLA, SLC12A9, SLC16A7, SLC18A1, SLC1A7, SLC22A17, SLC22A3, SLC22A7, SLC29A1, SLC2A13, SLC2A3, SLC2A4RG, SLC35F2, SLC37A1, SLC44A1, SLC4A1, SLC4A7, SLC52A3, SLC67A1, SLC6A13, SLC6A9, SLC7A8, SLC8A1, SLC9A6, SLC9D1, SLCO2B1, SLCO3A1, SLCO4A1, SLN, SLTM, SMAD3, SMAD7, SMARCA1, SMARCA2, SMARCA4, SMARCC1, SMC5, SMCP, SMG1, SMIM13, SMPDL3B, SMURF1, SNCA, SNN, SNRNP48, SNRPD1, SNRPF, SNRPG, SNRPN, SNX1, SNX18, SNX9, SOCS7, SOHLH2, SON, SORBS3, SOWAHC, SOX1, SOX13, SP100, SPECC1, SPEF2, SPEN, SPG7, SPINK4, SPOCK2, SPRING1, SPSB1, SPTA1, SRFBP1, SRPK2, SRRM2, SSR2, SSTR1, ST3GAL1, ST3GAL6, ST8SIA3, STAB1, STAG2, STAMBPL1, STAT4, STAT5A, STAT5B, STAT6, STK3, STK38, STK38L, STMP1, STX3, SUB1, SUPT7L, SUSD1, SV2C, SWAP70, SYN1, SYNDIG1, SYNGR1, SYNM, SYT2, TADA2A, TAF1, TAF15, TAF9B, TAFA5, TAGAP, TANC1, TAOK1, TBC1D1, TBC1D10A, TBC1D8, TBX1, TBX21, TBX5, TCERG1, TCF3, TCIRG1, TCL1A, TECPR1, TECTA, TEK, TENT4B, TET1, TET3, TFAP2A, TFAP2C, TFDP1, TGFBR3, TGM3, THADA, THBD, THBS1, THOC1, THOC2, THSD7B, THY1, TIMP2, TINCR, TIPE1, TJP1, TKT, TLR6, TLR8, TMCC3, TMED8, TMEM106A, TMEM14B, TMEM154, TMEM161B, TMEM163, TMEM178A, TMEM184B, TMEM192, TMEM235, TMEM255A, TMEM260, TMEM88, TMPO, TMPRSS15, TNFRSF10B, TNFRSF13B, TNFRSF18, TNFRSF1A, TNPO3, TNRC6B, TNRC6C, TNS1, TNS3, TOMM5, TOP1MT, TOP2A, TOP3B, TOR1AIP1, TPCN1, TPM4, TRANK1, TRAPPC5, TRIM13, TRIM24, TRIM29, TRIM33, TRIM38, TRIM50, TRIM56, TRIM59, TRIM61, TRPM6, TRPS1, TRPV2, TRPV3, TRRAP, TSHZ1, TSPAN18, TSPAN2, TSPAN33, TSSC4, TTBK1, TTBK2, TTC3, TTC39A, TTPAL, TUBGCP6, TULP4, TXNL1, TYROBP, UBAC1, UBAP2, UBXN2A, UCKL1, UCMA, UHRF1, UNC93B1, UNK, UPK1B, UQCRC2, URI1, USH1C, USP14, USP20, USP26, USP31, USP42, USP6, USP7, UTP14A, UTP23, UVSSA, VAC14, VARS1, VCAN, VCPIP1, VDR, VGLL2, VPS13C, WASL, WBP1L, WDFY4, WDPCP, WDR12, WDR18, WDR19, WDR20, WDR33, WDR4, WDR41, WDR70, WDR86, WDR93, WEE1, WFIKKN2, WNT5A, WNT6, WWC3, WWP1, XXYLT1, XYLT1, YBEY, YES1, YY1, ZBED3, ZBED6, ZBTB1, ZBTB37, ZBTB38, ZBTB44, ZBTB7A, ZC3H4, ZC3H8, ZCCHC14, ZCCHC2, ZCCHC24, ZCCHC8, ZDHHC14, ZER1, ZFAND6, ZFC3H1, ZFHX3, ZFP90, ZFR, ZIM2, ZKSCAN2, ZMIZ1, ZMYM6, ZMYND11, ZMYND8, ZNF169, ZNF232, ZNF236, ZNF273, ZNF280B, ZNF367, ZNF37A, ZNF419, ZNF44, ZNF45, ZNF451, ZNF479, ZNF493, ZNF503, ZNF529, ZNF536, ZNF559, ZNF565, ZNF569, ZNF573, ZNF605, ZNF678, ZNF709, ZNF717, ZNF765, ZNF766, ZNF789, ZNF800, ZNF804A, ZNF81, ZNF827, ZNF843, ZNRF1, ZSCAN30
